Paper: PMC8476048
Source: Rummagene, which extracts columns of genes from supplementary tables. Genes are given as human symbols even where the study used another organism, and not in the table's order.

Column: v1.xml-Table_1-Target
Genes (7): DNMT1, FAF1, KLF13, MMP3, PTPA, RASGRP1, SOCS3
